Source: Rummagene, which extracts columns of genes from supplementary tables. Genes are given as human symbols even where the study used another organism, and not in the table's order.

Genes (480): AAK1, ABAT, ABCB1, ABCB11, ABCC1, ABCC2, ABCC3, ABCG2, ABL1, ACHE, ACP1, ACVR2B, ADAM17, ADORA2A, ADORA3, ADRA2A, ADRA2C, ADRB2, AHR, AKR1B1, AKR1B10, AKT1, ALB, ALDH1A1, ALDH2, ALDH5A1, ALK, ALOX12, ALOX15, ALOX15B, ALOX5, ALPG, ALPI, ALPL, AMY1A, ANPEP, APBA1, APEX1, APOBEC3A, APOBEC3F, APOBEC3G, APP, AR, ARSA, ATAD5, ATM, ATXN2, AURKA, AURKB, AVPR2, AXL, BACE1, BAZ2B, BCHE, BCL2, BCL2L1, BLM, BRCA1, BTK, CA1, CA12, CA13, CA14, CA2, CA3, CA4, CA5A, CA5B, CA6, CA7, CA9, CAMK2A, CAMK2B, CAMK4, CAMKK1, CAMKK2, CASP6, CASP7, CAT, CBFB, CBR1, CBX1, CCNA1, CCNB1, CCNB2, CCND1, CCNE2, CCR4, CD38, CDC42BPA, CDK1, CDK16, CDK19, CDK2, CDK3, CDK4, CDK5, CDK5R1, CDK6, CDK7, CDK8, CDK9, CDKL5, CES1, CES2, CFTR, CGA, CHEK1, CHUK, CILK1, CLK1, CLK2, CNR1, CNR2, CREB1, CSK, CSNK1A1, CSNK2A1, CSNK2A2, CTDSP1, CTSK, CTSL, CXCL8, CXCR1, CYP19A1, CYP1A1, CYP1A2, CYP1B1, CYP2B6, CYP2C19, CYP2C8, CYP2C9, CYP2D6, CYP2J2, CYP3A4, DAPK1, DCLK1, DHFR, DNMT1, DPP4, DRD1, DRD3, DRD4, DUSP3, DYRK1A, DYRK1B, EGFR, EHMT2, EIF2AK1, ELANE, EP300, EPHA2, EPHA5, EPHX2, ERBB2, ERBB3, ERG, ESR1, ESR2, ESRRA, EYA2, F2, FAAH, FASN, FEN1, FGFR1, FGFR2, FGR, FLT1, FLT3, FRK, GAA, GABRA6, GABRG2, GAK, GALK1, GAPDH, GBA1, GFER, GLA, GLO1, GLP1R, GLS, GMNN, GNAS, GPR35, GPT, GRK6, GRK7, GSK3B, GSR, HBB, HDAC1, HDAC10, HDAC11, HDAC2, HDAC3, HDAC6, HDAC8, HES1, HIF1A, HIF1AN, HIPK2, HIPK3, HPGD, HPSE, HSD11B1, HSD17B1, HSD17B10, HSD17B2, HSD17B3, HSD17B7, HSF1, HSP90AA1, HSP90AB1, HSPA5, HSPB1, HTR1A, HTR2C, HTR6, HTR7, HTT, IDE, IDH1, IGF1R, IKBKB, IL2, INSR, IRAK1, ITK, JUN, KAT2A, KAT2B, KCNH2, KDM4A, KDM4C, KDM4E, KDR, KIT, KLK7, KMT2A, L3MBTL1, LCK, LMNA, MAK, MAOA, MAOB, MAP2K1, MAP3K10, MAP3K2, MAP3K3, MAP3K9, MAP4K1, MAP4K2, MAP4K3, MAP4K5, MAPK1, MAPK10, MAPK11, MAPK12, MAPK13, MAPK14, MAPK7, MAPK8, MAPK9, MAPKAPK2, MAPKAPK5, MAPT, MBNL1, MCL1, MERTK, MET, MGLL, MIF, MKNK2, MMP1, MMP12, MMP13, MMP14, MMP2, MMP3, MMP7, MMP9, MPG, MPHOSPH8, MPI, MPO, MT-ND4, MTOR, MYLK, NEK2, NEK6, NEU2, NFE2L2, NFKB1, NLRP3, NMUR2, NOX4, NPC1, NPSR1, NQO1, NQO2, NR0B1, NR1H2, NR1H3, NR1H4, NR1I2, NR3C1, NTRK2, NTSR1, NUAK1, ODC1, OPRD1, OPRK1, OPRM1, OXTR, P4HB, PARP1, PDE4B, PDE4C, PDE4D, PDE5A, PDE6C, PDE9A, PDK1, PDPK1, PFKFB3, PGD, PGF, PHKG2, PIK3CG, PIM1, PIM2, PIM3, PIN1, PKM, PKN1, PLA2G1B, PLA2G2A, PLAU, PLCG1, PLG, PLK1, PLK4, PMP22, POLA1, POLB, POLH, POLI, POLK, PPARA, PPARD, PPARG, PREP, PRKAA1, PRKAA2, PRKACG, PRKAG3, PRKCA, PRKCB, PRKCD, PRKCE, PRKCH, PRKCQ, PRKDC, PRSS3, PSMD14, PTGES, PTGS1, PTGS2, PTH1R, PTK2, PTPN1, PTPN2, PTPN6, PTPRA, PTPRB, PTPRS, PYGL, PYGM, QPCT, RAB9A, RACGAP1, RAPGEF3, RAPGEF4, RECQL, RELA, RGS4, RNASE1, RORC, RPS6KA1, RPS6KA2, RPS6KA5, RPS6KA6, RPS6KB1, RPSA, RXFP1, RXFP2, RXRA, SELE, SELL, SELP, SENP1, SERPINE1, SGK1, SHBG, SI, SLC22A12, SLC28A1, SLC28A2, SLC28A3, SLC29A1, SLC2A1, SLC5A1, SLC5A2, SLC5A4, SLCO1B1, SLCO1B3, SLCO2B1, SMAD3, SMN1, SMPD1, SNCA, SOAT1, SOAT2, SORD, SRC, STAT1, STAT3, STK17A, STK17B, STK3, STK33, SUMO1, SYK, TAOK1, TAOK2, TAOK3, TARDBP, TAS2R31, TBK1, TDP1, TERT, TGFBR2, THPO, THRB, TNF, TNFRSF10B, TNKS, TNKS2, TNNI3K, TOP1, TOP2A, TOP2B, TP53, TSG101, TSHR, TTR, TUBB6, TYK2, TYR, UBE2N, UGT1A1, UGT1A10, UGT1A3, UGT1A4, UGT1A7, UGT1A8, UGT1A9, UGT2A1, UGT2B15, USP1, USP2, VCP, VDR, VEGFA, WRN, XDH, XIAP, YES1
Column: Table_1.xlsx-481_targets-Gene_Symbol
Caption: Supplementary Table **1**  Click here for additional data file

Genes (50): ABL1, AKT1, AURKA, BRCA1, CCND1, CDK1, CDK16, CDK19, CDK3, CDK5, CDK6, CDK8, CDK9, CSNK1A1, CSNK2A1, CSNK2A2, CYP19A1, CYP1A1, CYP1A2, CYP1B1, CYP2B6, CYP2C19, CYP2C8, CYP2C9, CYP2J2, CYP3A4, EP300, GAPDH, HDAC1, HSP90AB1, HSPB1, MAP3K3, MAPK1, MAPK11, MAPK12, MAPK13, MAPK14, NR3C1, P4HB, PRKAA2, PRKCA, PRKDC, PSMD14, PYGL, SMAD3, SRC, STAT3, SUMO1, TOP1, TOP2B
Column: Table_5.xlsx-每个子网络节点-Supplementary_Table_5_Gene_ID_and_symbols_in_each_module
Caption: Supplementary Table **5**  Click here for additional data file

Genes (44): APEX1, ATM, AURKB, BTK, CAMK4, CDK4, CDK7, CFTR, CHEK1, CREB1, CSK, EGFR, ERBB3, FGR, GSK3B, HDAC2, HSP90AA1, IKBKB, ITK, KAT2A, LCK, MAPK9, MAPKAPK5, MET, PARP1, PIN1, PKN1, PLCG1, PLK1, PPARG, PRKACG, PRKCD, PRKCE, PRKCH, PRKCQ, PTPN6, RPS6KB1, RPSA, SNCA, TBK1, TOP2A, VCP, VDR, YES1
Column: Table_5.xlsx-每个子网络节点-Unnamed_5
Caption: Supplementary Table **5**  Click here for additional data file

Genes (40): ACP1, BCL2, CAMK2A, CDK5R1, CHUK, DNMT1, EPHA2, ERBB2, FASN, HDAC6, HSF1, HTT, IGF1R, INSR, LMNA, MAP2K1, MAP4K1, MAPK7, MAPK8, MAPKAPK2, MAPT, MTOR, NFE2L2, NFKB1, NR1H3, PDK1, PDPK1, PKM, PRKAA1, PRKCB, PTK2, PTPN1, RPS6KA1, RPS6KA2, RPS6KA5, RPS6KA6, RXRA, SYK, TNF, VEGFA
Column: Table_5.xlsx-每个子网络节点-Unnamed_8
Caption: Supplementary Table **5**  Click here for additional data file

Genes (31): ADORA2A, ADORA3, ADRA2A, ADRA2C, ADRB2, APP, AVPR2, CCR4, CGA, CNR1, CNR2, CXCL8, CXCR1, DRD1, DRD3, DRD4, GLP1R, GNAS, HTR1A, HTR6, HTR7, NMUR2, NPSR1, OPRD1, OPRK1, OPRM1, PTH1R, RXFP1, RXFP2, TAS2R31, TSHR
Column: Table_5.xlsx-每个子网络节点-Unnamed_11
Caption: Supplementary Table **5**  Click here for additional data file

Genes (18): AKR1B10, ALDH1A1, ALDH2, AR, CDK2, ESR1, HDAC3, HIF1A, HSPA5, JUN, KAT2B, MPI, PGD, PYGM, RELA, STAT1, TP53, TUBB6
Column: Table_5.xlsx-每个子网络节点-Unnamed_14
Caption: Supplementary Table **5**  Click here for additional data file

Genes (7): UGT1A1, UGT1A10, UGT1A3, UGT1A4, UGT1A7, UGT1A8, UGT1A9
Column: Table_5.xlsx-每个子网络节点-Unnamed_17
Caption: Supplementary Table **5**  Click here for additional data file

Genes (7): DYRK1A, DYRK1B, F2, HIPK2, HTR2C, NTSR1, OXTR
Column: Table_5.xlsx-每个子网络节点-Unnamed_20
Caption: Supplementary Table **5**  Click here for additional data file

Paper: PMC6104453
